Paper: PMC3629138 (part 5 of 8)
Source: Rummagene, which extracts columns of genes from supplementary tables. Genes are given as human symbols even where the study used another organism, and not in the table's order.

Column: pone.0061975.s004.xls-DEG_T3-Ensembl_gene
Caption: transcripts downregulated. At T3 we observed a balance with 49% of downregulation (Table 1, **Table S3**)  Differentially Expressed Genes. (XLS)  Click here for additional data file
Genes (1459): A2M, AARD, AASS, ABAT, ABCA6, ABCB4, ABCC3, ABCD3, ABHD17C, ABHD2, ABHD6, ABI3, ABL1, ABLIM1, ABTB1, ABTB2, ACAP3, ACE, ACKR3, ACOD1, ACOT7, ACP5, ACSF2, ACSL4, ACVR1B, ADA, ADAM15, ADAMDEC1, ADAMTS4, ADAMTSL4, ADARB1, ADCK2, ADCY7, ADGRE1, ADGRG2, ADHFE1, ADISSP, ADM, ADO, ADORA1, ADORA2A, ADORA2B, AFF3, AFG1L, AGO1, AGPAT1, AIF1, AIG1, AIM2, AK4, AKAP11, AKAP12, ALDH3A2, ALDH3B1, ALDH5A1, ALG3, ALMS1, ALOX15, ALOX15B, ALOX5AP, AMIGO2, AMPD2, AMPD3, ANAPC13, ANAPC15, ANGPTL4, ANKH, ANKLE2, ANKRD1, ANKRD22, ANKRD42, ANLN, ANP32A, ANXA3, AOAH, AP1B1, AP2A2, AP2S1, APBB1IP, APBB2, APEH, APH1A, APOBEC3A, APOBEC3B, APOBEC3F, APOBEC3G, APOL1, APOL2, APOL3, APOL6, APOO, APPL2, AQP3, AQP9, ARAP2, ARFRP1, ARHGAP18, ARHGAP19, ARHGAP26, ARHGAP5, ARHGDIB, ARHGEF3, ARHGEF40, ARHGEF9, ARL4A, ARMH4, ARNT2, ARRDC3, ARRDC4, ARSJ, ARV1, ASAH1, ATAD2, ATG4C, ATM, ATP2A3, ATP2B1, ATP5MC3, ATP6AP1, ATP6AP2, ATP8B4, ATPSCKMT, AVEN, AZI2, AZIN2, B4GALT5, BAALC, BAIAP2, BASP1, BATF, BCAR3, BCL2A1, BCL2L14, BCL6, BCL9, BICD2, BIN1, BIRC2, BIRC3, BLTP2, BLVRB, BMAL2, BMF, BMP2, BMP6, BNC1, BNIP3, BRI3BP, BRIP1, BRPF1, BTG3, BTK, BTNL8, C10orf95, C11orf21, C11orf96, C12orf75, C17orf58, C17orf67, C1QA, C1QTNF1, C1R, C1S, C1orf162, C1orf21, C1orf54, C2CD2, C2orf66, C4orf46, C8orf48, C8orf76, C9orf153, CA11, CA12, CABCOCO1, CABLES1, CACNA1D, CALHM6, CAMK1, CAMK1G, CAMK2D, CAMK2G, CAMKK1, CAPNS2, CARD9, CASP7, CASS4, CASZ1, CAT, CATSPERB, CBL, CBX4, CCDC18, CCDC50, CCDC68, CCDC69, CCDC88A, CCL1, CCL13, CCL19, CCL2, CCL20, CCL24, CCL26, CCL8, CCNA1, CCNA2, CCNB2, CCND1, CCR1, CCR7, CCSAP, CCSER1, CD109, CD160, CD180, CD1A, CD1B, CD1C, CD1E, CD200, CD200R1, CD209, CD226, CD2AP, CD300E, CD33, CD36, CD38, CD4, CD52, CD80, CD82, CD9, CDC25C, CDC42EP2, CDCA7L, CDH2, CDH23, CDK16, CDK2AP1, CDK5, CDKN2A, CDYL2, CEACAM19, CEBPA, CECR2, CEMIP, CEMIP2, CENPM, CEP55, CERK, CES1, CFAP161, CFB, CFLAR, CGNL1, CH25H, CHAC1, CHCHD10, CHI3L1, CHI3L2, CHID1, CHKA, CHMP5, CHRNA6, CHST7, CIBAR1, CIITA, CLCF1, CLCN5, CLEC10A, CLEC2D, CLEC4A, CLEC4E, CLEC7A, CLN6, CLTB, CLTC, CLU, CLYBL, CMKLR1, CMPK2, CMTM3, CMTM4, CNKSR3, CNP, CNPY3, CNR1, COBLL1, COL1A2, COL5A3, COLGALT1, CORO1A, COTL1, COX5B, COXFA4, COXFA4L3, CPB2, CPVL, CPXM1, CRABP1, CRABP2, CRACD, CRAT, CREB3L2, CREBRF, CRISPLD2, CRTAP, CRYL1, CSF1, CSF1R, CSF2, CSF3, CSK, CSNK2B, CSRP2, CSTA, CTDSPL, CTH, CTHRC1, CTNNAL1, CTPS1, CTSC, CTSD, CTSW, CTTNBP2, CUTA, CXADR, CXCL1, CXCL10, CXCL11, CXCL13, CXCL3, CXCL5, CXCL8, CXCL9, CXCR1, CXCR4, CXCR5, CYB5R1, CYB5R2, CYFIP2, CYP27B1, CYP7B1, CYREN, CYRIA, CYSLTR1, DAGLA, DAGLB, DAPP1, DBF4, DCSTAMP, DDIAS, DDIT4, DDX60L, DEF8, DEFB1, DEFB4B, DENND1C, DENND4B, DENND4C, DENND5A, DEPTOR, DGLUCY, DHRS9, DHX58, DIP2C, DLC1, DLGAP4, DLL4, DNAI3, DNAJC6, DNMT1, DNMT3A, DNPH1, DOCK1, DOCK10, DOCK2, DOCK3, DOCK7, DOK2, DPP4, DPYS, DRAM1, DSC2, DTL, DUSP23, DUSP5, DUSP7, DYNLT1, EBF4, EBI3, ECE1, EDARADD, EDN1, EEF2K, EEFSEC, EEIG2, EEPD1, EGR2, EHD1, EHD2, EHF, EIF2AK2, EIF3K, EIF4EBP1, EIF4G3, ELFN1, ELMO1, ELMO2, ELOVL7, EMB, EMCN, ENPP4, EPB41L4A, EPHB6, ERCC2, ERCC6, EREG, ERO1B, ESRP1, ESYT1, ETS2, ETV5, ETV7, EVI2A, EVI2B, EVL, EXOSC5, EZH2, F13A1, F5, F8, FABP3, FAF1, FAH, FAIM2, FAM110A, FAM110C, FAM131A, FAM135A, FAM168B, FAM177A1, FAM20A, FAM78A, FANCA, FANCM, FAR2, FAS, FBN2, FBP1, FBXO32, FCAMR, FCER1A, FCER2, FCGR3A, FCGRT, FCHO1, FERMT2, FERMT3, FFAR2, FFAR3, FFAR4, FGD4, FGD5, FGL2, FHIP1A, FHL3, FHOD1, FJX1, FKBP7, FLI1, FN1, FOCAD, FOXQ1, FOXRED1, FOXRED2, FPR2, FPR3, FRMD4A, FRMD4B, FSCN1, FSD1L, FSTL3, FUCA1, FURIN, FXN, FXYD5, FXYD6, FXYD6-FXYD2, FYB1, FZD2, FZD3, FZD6, G0S2, GADD45A, GALNT1, GALNT11, GALNT18, GALNT4, GAS2L3, GAS7, GASK1B, GATM, GBP1, GBP2, GBP3, GBP4, GBP5, GBP7, GCH1, GCKR, GCLC, GCNT4, GCOM1, GCSAM, GFOD1, GFPT2, GFRA2, GGTA1, GIT1, GJA4, GJB2, GK, GLCE, GLYATL1B, GM2A, GMFG, GNA14, GNAQ, GNPDA1, GOLIM4, GPAA1, GPAT2, GPAT3, GPBAR1, GPC5, GPD1L, GPR146, GPR153, GPR155, GPR157, GPR20, GPR34, GPR35, GPR42, GPR84, GPRC5A, GPRIN3, GPT, GPX3, GRAMD1A, GRAMD1B, GRAMD2B, GRAMD4, GRB10, GREM1, GRK6, GRN, GSDME, GSTK1, GSTM2, GSTM4, GUCY1A1, GUCY1B1, GUSB, GYS1, GZF1, GZMB, H1-6, H2BC15, HACD2, HACD3, HACD4, HADH, HAPLN3, HCST, HDAC9, HDX, HELZ2, HERC1, HERC5, HERC6, HESX1, HEXB, HHEX, HIP1, HIVEP1, HIVEP2, HIVEP3, HK3, HLA-DMA, HLA-DMB, HLA-DOA, HLA-DOB, HLA-DPB1, HLA-DQB2, HMBS, HMGA1, HMSD, HOMER2, HORMAD1, HRH1, HS3ST3B1, HSH2D, HSPH1, HTRA4, HTT, HVCN1, HYAL2, HYCC1, ICAM1, ICMT, ICOS, ICOSLG, IDH1, IDO1, IDO2, IFI27, IFI35, IFI44, IFI44L, IFI6, IFIH1, IFIT1, IFIT2, IFIT3, IFIT5, IFITM1, IFITM3, IFNA5, IFNG, IFRD1, IFT27, IGFBP3, IGFBP4, IGFBP6, IGSF6, IL10, IL12A, IL12B, IL13, IL15, IL15RA, IL16, IL19, IL1A, IL1B, IL1R2, IL1RAP, IL20, IL22, IL22RA2, IL23A, IL24, IL27, IL27RA, IL2RA, IL31RA, IL32, IL33R, IL36G, IL36RN, IL3RA, IL6, INAFM2, INHBA, INPP4A, INPP5D, IPCEF1, IRAG2, IRAK2, IRF1, IRF2BP2, IRF5, IRF7, IRF8, ISG15, ISG20, ISLR, ISOC2, ISYNA1, ITGA1, ITGA11, ITGA9, ITGAM, ITGAV, ITGAX, ITGB2, ITGB5, ITGB7, ITGB8, ITPK1, ITPKB, ITPKC, ITPR3, ITPRIPL1, IVD, JAG1, JAK3, JAML, KAT2A, KCNAB2, KCNE3, KCNH7, KCNJ2, KCNK15, KCNK6, KCNQ3, KCTD7, KDM6A, KIAA0930, KIDINS220, KIF3B, KLF4, KLF5, KLHDC3, KLHL3, KPNA2, KREMEN1, L3MBTL4, LAD1, LAG3, LAMC2, LAMP3, LAMTOR1, LAPTM5, LBP, LDAF1, LDB2, LDLRAD3, LDLRAD4, LFNG, LGALS13, LHFPL6, LIF, LILRA5, LILRB2, LIMCH1, LIMD2, LIMK1, LIMK2, LIMS1, LIPG, LMCD1, LMNA, LMNB1, LOC124906010, LONRF3, LOXL3, LPCAT2, LPCAT4, LPL, LRP1, LRP12, LRRC25, LRRK2, LSM4, LTA, LTB4R, LUM, LY6G5B, LY86, LY96, M1AP, MACROH2A2, MAFB, MAMLD1, MAN1C1, MAN2B1, MAP1S, MAP2K6, MAP3K13, MAP3K20, MAP4K1, MAPKAPK3, MARVELD1, MAST4, MATK, MAZ, MBL2, MBNL3, MCOLN1, MCOLN2, MCTP2, MCUR1, MEFV, MEX3B, MFHAS1, MFNG, MFSD6, MGAT4A, MGAT4B, MGST2, MICALL1, MID2, MIF4GD, MKNK1, MLEC, MMP1, MMP10, MMP14, MMP19, MMP3, MMP7, MMP8, MMS22L, MOCS2, MOV10, MPC1, MRC2, MRGPRX3, MRO, MRPS6, MRTFB, MS4A3, MS4A4E, MS4A6A, MT1A, MT1B, MT1F, MT1H, MT1M, MT1X, MTARC1, MTFR2, MTHFD1, MTHFS, MTMR10, MTMR12, MUCL1, MX1, MX2, MYC, MYCBP, MYCL, MYLIP, MYO10, MYO1F, MYO5C, MYORG, N4BP1, N4BP2L1, NAAA, NABP1, NAGA, NAIP, NAMPT, NAV1, NBN, NCAPD2, NCF2, NDP, NDRG1, NDRG2, NDUFV1, NECTIN2, NEDD4L, NEFH, NEK6, NETO2, NEURL3, NFKB1, NFKB2, NFKBIA, NFKBIZ, NFXL1, NIM1K, NINJ1, NIPAL1, NIPAL2, NISCH, NKAIN1, NLRC4, NLRC5, NNT, NOD2, NOS2, NRG4, NRGN, NRP1, NSD2, NT5C3A, NT5DC2, NT5DC3, NT5E, NUAK1, NUAK2, NUB1, NUDT6, NUPR1, NXN, OAS1, OAS2, OASL, OAZ3, OGA, OLFML2B, OLFML3, OPTN, OR10H5, OR1G1, OR4A47, OR4D10, OR4L1, OR52B2, OSGIN1, OSMR, OXA1L, OXCT1, OXGR1, P2RY11, P2RY14, PABPC4, PACS2, PAG1, PAK1, PALD1, PAM, PANX1, PAQR4, PARD3, PARVG, PBX3, PBX4, PCBD1, PCLAF, PCNX1, PCSK5, PCYOX1, PCYOX1L, PDE4B, PDE4D, PDE4DIP, PDGFRA, PDGFRL, PDK2, PDLIM2, PDLIM4, PDPN, PDSS2, PDXK, PEAK3, PEMT, PER3, PERP, PFKFB3, PFN2, PGA4, PGAP1, PGBD4, PGGHG, PHACTR1, PHB1, PHETA1, PHF11, PHF7, PHLDB1, PHLDB2, PHOSPHO1, PHTF2, PI3, PI4K2B, PIGP, PIK3CD, PIM1, PKIB, PKIG, PLA1A, PLA2G15, PLAC8, PLAT, PLAU, PLBD1, PLCB2, PLCG2, PLOD2, PLOD3, PLPP3, PLSCR1, PLXDC2, PLXND1, PMAIP1, PML, PNKD, PNLIPRP3, PNPLA6, PNPO, PNRC1, POC1B, POC5, POLD1, POLE4, POLI, POLR2J2, PON2, POP7, PPA1, PPARGC1B, PPIL3, PPIP5K2, PPM1F, PPM1K, PPM1L, PPM1M, PPP3CA, PPP3CC, PPT1, PRAME, PRCP, PRF1, PRKACB, PRKCH, PRODH, PRPF8, PRPS1L1, PRR11, PRR5, PRRG4, PRSS22, PRXL2B, PSG4, PSME2, PTDSS1, PTGFRN, PTGS1, PTGS2, PTPN1, PTPN18, PTPN2, PTPN6, PTPN7, PTPRE, PTPRO, PTX3, PVR, PXK, PXMP4, PYCARD, PYGL, QPCT, QPRT, RAB12, RAB15, RAB21, RAB23, RAB29, RAB3IP, RAB4A, RAC2, RALGAPA1, RAP1GAP, RAPGEF2, RAPGEF5, RAPH1, RARA, RASL11A, RASSF2, RASSF7, RASSF8, RBPJ, RCN1, REEP4, RELL2, RENBP, REPS2, RETREG1, RFX6, RFX8, RGCC, RGL4, RGS1, RGS14, RGS16, RGS18, RGS19, RGS6, RHBDF2, RHCG, RHEBL1, RHOBTB1, RHOH, RHOU, RIGI, RIMBP3C, RIMS2, RIN3, RIPK2, RMDN2, RNASE1, RNASE6, RND1, RNF122, RNF125, RNF130, RNF133, RNF166, RNF19B, ROGDI, RPS8, RRAD, RRAGC, RRAS2, RRP1B, RSAD2, RSPO3, RUFY4, RXRA, RYBP, S100A12, S100A8, S100A9, S100B, S1PR1, SACS, SAMD9, SAMHD1, SAMSN1, SARDH, SASH3, SAT1, SCG3, SCGB1D4, SCIMP, SCIN, SCRN1, SDC2, SECTM1, SEMA4B, SEMA4C, SEMA6D, SEMG2, SEPTIN8, SERPINA1, SERPINB1, SERPINB10, SERPINB2, SERPINB3, SERPINB4, SERPINB7, SERPINB9, SERPINE2, SERPING1, SETBP1, SETD7, SFRP4, SGK1, SGPP2, SH2B3, SH3BGRL3, SH3BP1, SH3BP4, SH3PXD2A, SHCBP1, SHISA3, SHPK, SHTN1, SIDT2, SIGIRR, SIGLEC14, SIGLEC7, SIGLEC9, SIK3, SINHCAF, SIRPB2, SIRT4, SLAMF1, SLAMF7, SLAMF8, SLC12A4, SLC12A6, SLC12A9, SLC16A10, SLC16A6, SLC16A7, SLC17A9, SLC18A2, SLC19A1, SLC1A2, SLC22A1, SLC22A5, SLC23A2, SLC25A28, SLC25A37, SLC25A40, SLC25A5, SLC26A11, SLC26A4, SLC26A9, SLC27A1, SLC27A2, SLC27A3, SLC29A3, SLC2A1, SLC2A8, SLC2A9, SLC30A10, SLC30A4, SLC30A8, SLC33A2, SLC35F3, SLC36A1, SLC37A2, SLC38A5, SLC38A6, SLC39A10, SLC39A8, SLC41A1, SLC46A1, SLC46A3, SLC47A1, SLC6A12, SLC7A2, SLC7A5, SLC7A8, SLC8A3, SLC9B2, SLCO2B1, SLCO5A1, SLFN11, SLPI, SMARCA1, SMCO2, SMIM11, SMIM20, SMIM3, SNAI1, SNAPC5, SNRNP25, SNX10, SNX29, SNX30, SNX5, SNX8, SOCS3, SORT1, SOX5, SP100, SP110, SP140, SPAG5, SPATA13, SPATA20, SPHK1, SPN, SPOCK1, SPRED1, SPRY2, SPSB1, SRPK2, SSBP2, SSTR2, SSUH2, SSX7, ST14, ST3GAL4, ST3GAL5, ST6GAL1, ST8SIA1, ST8SIA6, STAB1, STAG3, STARD13, STARD3, STAT2, STAT3, STAT4, STAT5A, STAT5B, STEAP1, STEAP1B, STIM2, STK16, STK17A, STK3, STK32C, STK39, STOM, STRIP2, STX10, STX11, SUCNR1, SUFU, SULF2, SULT1A2, SYK, SYNE1, SYNJ1, SYNJ2, SYNM, SYPL2, SYT1, SYT17, SYTL3, SYTL4, TACC3, TAF9B, TAFAZZIN, TAGLN, TAP1, TAP2, TARBP1, TARS3, TAS2R60, TBC1D14, TBL1X, TBXAS1, TCAF2, TDRD7, TET3, TEX30, TFPI, TGFB1, TGFBI, TGFBR2, TGFBRAP1, TGM3, THBS1, TIAM2, TIMP1, TIMP2, TIPE2, TJP1, TK2, TLCD3B, TLN2, TM4SF1, TM6SF1, TMC6, TMCC2, TMEM117, TMEM129, TMEM130, TMEM170B, TMEM171, TMEM175, TMEM200A, TMEM201, TMEM236, TMEM243, TMEM268, TMEM273, TMEM45B, TMEM54, TMEM63B, TMEM86A, TMIGD3, TMOD1, TMT1A, TNC, TNFAIP1, TNFAIP2, TNFAIP3, TNFAIP6, TNFRSF10A, TNFRSF11A, TNFRSF11B, TNFRSF8, TNFRSF9, TNFSF10, TNFSF15, TNIP1, TNIP2, TNIP3, TOP6BL, TP53, TPCN1, TPST1, TPX2, TRAF1, TRAM2, TRANK1, TREM2, TREML1, TRERF1, TRIB2, TRIM15, TRIM22, TRIM25, TRIM40, TRIM69, TRIP10, TRIP13, TRPV1, TSLP, TSPAN32, TSPAN4, TSPAN6, TSPO, TTC13, TTC3, TTC7A, TTLL12, TTYH2, TTYH3, TULP4, TWSG1, TXNRD3, TYMS, UAP1, UBE2L6, UBE4B, UBL4A, UGT1A6, UMPS, UQCC5, UROS, USP11, USP12, USP18, USP53, VASH1, VAT1, VAV3, VCAN, VCL, VEGFA, VEGFC, VEGFD, VPS13A, VPS45, VPS8, VWA5A, VWA8, WARS1, WDFY3, WDFY4, WDPCP, WDR91, WFS1, WHAMM, WTAP, XAF1, XRN1, YBX3, YWHAH, ZBED4, ZBTB1, ZBTB32, ZBTB7B, ZDHHC7, ZFP36L2, ZFP69, ZFPM2, ZHX2, ZMYM3, ZNF195, ZNF268, ZNF318, ZNF462, ZNF57, ZNF641, ZNF697, ZNF705A, ZNFX1, ZNRF1, ZWINT, ZYG11B

Column: pone.0061975.s003.xls-Sheet1-GENE
Caption: to constrictions in primer design. Considering this criteria 12 genes were chosen for validation (**Table S2**)  Validation of Alternative Splicing Events description. (XLS)  Click here for additional data file
Genes (12): ABTB2, ALG12, ARHGEF1, CDKN3, CNOT6L, COL2A1, IRF4, LAT2, NSF, PRKCI, SIDT2, STAB1

Column: pone.0061975.s006.xls-List_of_Splicing_Factors-GENE
Caption: have been previously connected to splicing [41] (here broadly denominated as splicing factors (SFs)) (**Table S5**)  Splicing Factors. (XLS)  Click here for additional data file
Genes (408): ABT1, ACIN1, ADAR, AKAP17A, AKAP8, ALYREF, AQR, BUB3, C1QBP, CCAR2, CCDC12, CCNA1, CCNK, CD2BP2, CDC40, CDC5L, CDK11A, CDK12, CELF1, CELF2, CELF3, CELF4, CELF5, CELF6, CFAP20, CHERP, CIRBP, CLASRP, CLK1, CLK2, CLK3, CLK4, CPSF1, CPSF2, CPSF3, CPSF4, CPSF6, CRNKL1, CSN3, CSTF3, CTNNBL1, CWC15, CWC27, CWF19L1, DDB1, DDX1, DDX17, DDX19B, DDX21, DDX23, DDX39A, DDX3X, DDX41, DDX46, DDX49, DDX5, DDX54, DDX6, DEK, DHX15, DHX16, DHX35, DHX38, DHX8, DHX9, DIDO1, DIS3, DNAJC17, DNAJC6, DNAJC8, ECM2, EEF1A1, EFTUD2, EIF2S2, EIF3A, EIF3E, EIF3I, EIF3L, EIF4A2, EIF4A3, ELAVL1, ELAVL2, ELAVL3, ELAVL4, EP400, ERCC3, ERVW-1, ESS2, EWSR1, EXOSC1, EXOSC10, EXOSC2, EXOSC3, EXOSC4, EXOSC5, EXOSC6, EXOSC7, EXOSC8, EXOSC9, FAM120A, FAM32A, FAU, FIP1L1, FKBP3, FLG2, FMR1, FUBP1, FUBP3, FUS, GCFC2, GPATCH1, GRSF1, GTF2I, H2AC18, H2AC6, HCFC1, HDAC2, HMGB1, HMGB3, HNRNPA0, HNRNPA1, HNRNPA2B1, HNRNPA3, HNRNPAB, HNRNPC, HNRNPCL1, HNRNPD, HNRNPDL, HNRNPF, HNRNPH1, HNRNPH2, HNRNPH3, HNRNPK, HNRNPL, HNRNPLL, HNRNPM, HNRNPR, HNRNPU, HNRNPUL1, HNRNPUL2, HSPA1B, HSPA5, HSPA8, HTATSF1, IGF2BP1, IK, ILF2, ILF3, IMP3, INTS1, IQGAP1, KHSRP, KIN, KPNA2, LSM1, LSM10, LSM11, LSM2, LSM3, LSM4, LSM5, LSM6, LSM7, LSM8, LUC7L, LUC7L3, MAGOH, MATR3, MBD5, MEX3B, MFAP1, MOV10, MSI1, MSI2, MTREX, MYEF2, NCBP1, NCBP2, NDUFA1, NELFE, NIFK, NONO, NOSIP, NOVA1, NOVA2, NUCLEOLIN, NUDT21, NUMA1, NXF1, PABPC1, PABPC4, PABPN1, PARP1, PAXBP1, PCBP1, PCBP2, PCBP3, PCBP4, PHF5A, PIAS1, PIK3R3, PLRG1, PNN, POLDIP3, POLR2A, POLR2B, PPIE, PPIH, PPIL1, PPIL2, PPIL3, PPM1G, PPWD1, PRCC, PRKRA, PRP4K, PRPF18, PRPF19, PRPF3, PRPF31, PRPF38A, PRPF38B, PRPF4, PRPF40A, PRPF40B, PRPF6, PRPF8, PSEN1, PSIP1, PTBP1, PTBP2, PTBP3, PUF60, QKI, RACK1, RALY, RAVER1, RBBP7, RBFOX1, RBFOX2, RBM10, RBM12, RBM15, RBM17, RBM22, RBM25, RBM3, RBM39, RBM5, RBM7, RBM8A, RBMS1, RBMX, RBMX2, RBMXL2, RBP7, RBPMS, REXO1, REXO2, RNGTT, RNPS1, RPL22, RPL23A, RPL31, RPL5, RPS10, RPS11, RPS12, RPS13, RPS15, RPS15A, RPS16, RPS17, RPS18, RPS19, RPS25, RPS29, RPS3, RPS3A, RPS4X, RPS4Y1, RPS5, RPS7, RPS8, RPS9, RTCB, RTRAF, RUVBL1, RUVBL2, S100A8, S100A9, SAFB, SAFB2, SART1, SF1, SF3A1, SF3A2, SF3A3, SF3B1, SF3B2, SF3B3, SF3B4, SF3B5, SF3B6, SFPQ, SKIC2, SLU7, SLX9, SMARCA5, SMC1A, SMC2, SMNDC1, SMU1, SNIP1, SNRNP200, SNRNP27, SNRNP40, SNRNP70, SNRPA, SNRPA1, SNRPB, SNRPB2, SNRPC, SNRPD1, SNRPD2, SNRPD3, SNRPE, SNRPF, SNRPG, SNRPN, SNU13, SNW1, SPEN, SPPL3, SREK1, SRP19, SRP54, SRP68, SRP9, SRPK1, SRPK2, SRPK3, SRRM1, SRRM2, SRRT, SRSF1, SRSF10, SRSF11, SRSF2, SRSF3, SRSF4, SRSF5, SRSF6, SRSF7, SRSF8, SRSF9, SSB, STRBP, SUGP1, SYF2, SYNCRIP, TAF15, TAF6, TCERG1, TDRD3, TET1, TFIP11, THOC1, THOC2, THOC3, THOC6, THOC7, TIA1, TIAL1, TNPO1, TOP1MT, TOPORS, TPR, TPX2, TRA2A, TRA2B, TRNT1, TTF2, TUBA4A, TUBB, U2AF1, U2AF1L4, U2AF2, U2SURP, UBL5, USP39, VIM, VIRMA, WBP11, WDR33, WDR83, WTAP, XAB2, XRCC6, XRN2, YBX3, ZC3H13, ZC3H18, ZCCHC8, ZFP36L1, ZFR, ZMAT2, ZNF207

Column: pone.0061975.s006.xls-List_of_Splicing_Factors-newHGNC
Caption: have been previously connected to splicing [41] (here broadly denominated as splicing factors (SFs)) (**Table S5**)  Splicing Factors. (XLS)  Click here for additional data file
Genes (418): ABT1, ACIN1, ADAR, ADIRF, AKAP17A, AKAP8, ALYREF, AQR, BCAS2, BUB3, BUD13, BUD31, C1QBP, CCAR2, CCDC12, CCNA1, CD2BP2, CDC40, CDC5L, CDK11A, CDK12, CELF1, CELF2, CELF3, CELF4, CELF5, CELF6, CFAP20, CHERP, CIRBP, CLASRP, CLK1, CLK2, CLK3, CLK4, CPSF1, CPSF2, CPSF3, CPSF4, CPSF6, CRNKL1, CSN3, CSTF3, CTNNBL1, CWC22, CWC27, CWF19L1, DDB1, DDX1, DDX17, DDX19B, DDX21, DDX23, DDX39A, DDX39B, DDX3X, DDX41, DDX46, DDX49, DDX5, DDX54, DDX6, DEK, DHX15, DHX16, DHX35, DHX38, DHX8, DHX9, DIDO1, DIS3, DNAJC17, DNAJC6, DNAJC8, ECM2, EEF1A1, EFTUD2, EIF2S2, EIF3A, EIF3E, EIF3I, EIF3L, EIF4A2, EIF4A3, ELAVL1, ELAVL2, ELAVL3, ELAVL4, EP400, ERCC3, ERVW-1, ESS2, EWSR1, EXOSC1, EXOSC10, EXOSC2, EXOSC3, EXOSC4, EXOSC5, EXOSC6, EXOSC7, EXOSC8, EXOSC9, FAM120A, FAM131B, FAM32A, FAU, FIP1L1, FKBP3, FLG2, FMR1, FRG1, FUBP1, FUS, GCFC2, GPATCH1, GRSF1, GTF2I, H2AC18, H2AC6, HCFC1, HDAC2, HMGB1, HMGB3, HNRNPA0, HNRNPA1, HNRNPA2B1, HNRNPA3, HNRNPAB, HNRNPC, HNRNPCL1, HNRNPD, HNRNPF, HNRNPH1, HNRNPH2, HNRNPH3, HNRNPK, HNRNPL, HNRNPLL, HNRNPM, HNRNPR, HNRNPU, HNRNPUL1, HSPA1B, HSPA5, HSPA8, HTATSF1, IFT46, IGF2BP1, IGF2BP3, IK, ILF2, ILF3, INTS3, INTS6, IQGAP1, ISY1, KHSRP, KIF16B, KIN, KPNA2, LPAR1, LSM1, LSM10, LSM11, LSM2, LSM3, LSM4, LSM5, LSM6, LSM7, LUC7L, LUC7L3, MAGOH, MATR3, MBD5, MEX3B, MFAP1, MFSD11, MOV10, MSI1, MSI2, MTREX, MYEF2, NAA38, NCBP1, NCBP2, NDUFA1, NELFE, NIFK, NONO, NOSIP, NOVA1, NOVA2, NSRP1, NUCLEOLIN, NUDT21, NUMA1, NXF1, PABPC1, PABPC4, PABPN1, PARP1, PAXBP1, PCBP1, PCBP2, PCBP3, PCBP4, PHF5A, PHRF1, PIAS1, PIK3R3, PLRG1, PNN, POLDIP3, POLR2A, POLR2B, PPIE, PPIH, PPIL1, PPIL2, PPIL3, PPWD1, PRCC, PRKRA, PRP4K, PRPF18, PRPF19, PRPF3, PRPF31, PRPF38B, PRPF4, PRPF40B, PRPF6, PRPF8, PSEN1, PSIP1, PTBP1, PTBP2, PTBP3, PTH2, PUF60, QKI, RACK1, RALY, RALYL, RAVER1, RBBP7, RBFOX1, RBFOX2, RBM10, RBM12, RBM15, RBM17, RBM22, RBM25, RBM26, RBM3, RBM39, RBM47, RBM5, RBM7, RBM8A, RBMS1, RBMX, RBMX2, RBMXL2, RBP7, RBPMS, REXO1, REXO2, RNGTT, RNPS1, RPL22, RPL23A, RPL31, RPL5, RPS10, RPS11, RPS12, RPS13, RPS15, RPS15A, RPS16, RPS17, RPS18, RPS19, RPS25, RPS29, RPS3, RPS3A, RPS4X, RPS4Y1, RPS5, RPS7, RPS8, RPS9, RTCB, RTRAF, RUVBL1, RUVBL2, S100A8, S100A9, SAFB, SAFB2, SART1, SDE2, SF1, SF3A1, SF3A2, SF3A3, SF3B1, SF3B2, SF3B3, SF3B4, SF3B5, SFPQ, SKIC2, SLU7, SLX9, SMARCA5, SMC1A, SMC2, SMNDC1, SMU1, SNIP1, SNRNP200, SNRNP27, SNRNP40, SNRNP70, SNRPA, SNRPA1, SNRPB2, SNRPC, SNRPD1, SNRPD2, SNRPD3, SNRPE, SNRPF, SNRPG, SNRPN, SNU13, SNW1, SPEN, SREK1, SRP19, SRP68, SRP9, SRPK1, SRPK2, SRPK3, SRRM1, SRRM2, SRRT, SRSF1, SRSF10, SRSF11, SRSF2, SRSF3, SRSF4, SRSF5, SRSF6, SRSF9, SSB, STRBP, SYF2, SYNCRIP, TAF15, TAF6, TCERG1, TDRD3, TET1, TFIP11, THOC1, THOC3, THOC5, THOC6, THOC7, TIA1, TIAL1, TNPO1, TOP1MT, TOPORS, TPR, TPX2, TRA2A, TRA2B, TRIR, TSLIG2, TTF2, TUBA4A, TUBB, TXNL4A, U2AF1, U2AF1L4, U2AF2, UBL5, USP39, VIM, VIRMA, WBP11, WDR33, WDR83, WTAP, XAB2, XRCC6, XRN2, YBX1, YBX3, YJU2, ZC3H13, ZC3H18, ZCCHC8, ZFP36L1, ZFR, ZMAT2, ZNF207, ZRSR2

Column: pone.0061975.s002.doc-0-Gene
Caption: System (Applied Biosystems, Carlsbad, California). We tested 28 genes in stimulated and control DCs (**Table S1**)  Genes used for qPCR validation of the exon-arrays analysis, concerning gene expression. (DOC)  Click here for additional data file
Genes (28): CCL5, CXCL1, CXCL2, CXCL3, CXCL8, DHX35, EIF2AK2, EXOSC2, GAPDH, IFIT3, IL1B, IMP3, INTS3, MOV10, NFKB1, PARP1, PIM1, PPIL3, PRPF19, PTGS2, RBM26, S100A9, SMNDC1, SNU13, SRPK2, STAT2, WTAP, YBX3
